Paper: PMC11362046
Gene lists read by software from the paper's tables and supplementary files (Rummagene). Names were converted to human gene symbols, whatever the organism studied; row order is not kept.

Column: fphar-15-1424803.nxml-TABLE_4-Gene_symbol
Genes (13): ATP5F1B ATP5F1C CD34 ELN HSPA8 PDHA1 PGK1 SLAMF6 SNCA UBB VDAC1 VDAC2 YWHAZ

Column: Table2.XLSX-Upregulated_Genes-gene
Genes (69): ADAM33 ADAMTS4 AKNA ALOX15B AMER2 ARHGEF1 BCL6 BMF BMP1 BMP4 CCDC163 CD2 CD34 CHD1 CLEC1A CNOT12 COL4A2 CSF1 DOCK6 EHMT1 ELN FES FMO2 FOXC1 GGT1 GRAP2 H1-3 HAAO HSD17B7 KCNE4 LAG3 MAP3K6 MAPKAPK2 MCM8 MEDAG MUTYH MXI1 MYL3 NSUN6 NUMA1 P3H2 PER1 PHF19 PLTP PPP1R13L PRDM1 PRF1 PRPH PTGER1 PTGIR PXDC1 RBMS3 RDH5 RESF1 SLA2 SLAMF6 SLC26A6 SMC5 SOX13 SPACA6 SRGAP1 TBX19 THOC2 TLR5 TRIOBP TRIP10 UCMA WWC3 ZNF704

Column: Table2.XLSX-Downregulated_Genes-gene
Genes (359): AAGAB ABHD6 ACP1 ACP2 ACTR10 ADARB1 AKAP11 ANKRD46 ANXA6 AP1M1 AP1S1 AP2B1 AP2M1 AP2S1 AP3M2 APBB1 APMAP APOO ARFGEF1 ARL6IP1 ARL8B ARPC1A ASNSD1 ATAD1 ATP5F1B ATP5F1C ATP5MC3 ATP5PB ATP6AP1 ATP6V0D1 ATP6V1A ATP6V1B2 ATP6V1C1 ATP6V1E1 ATP8A2 ATPAF1 ATXN10 BAG5 BCAS2 BCAT1 BEND5 BEND6 BEX3 BRF2 BRMS1L BTBD10 BTBD3 C1orf216 C1orf52 CAB39 CADPS CALM2 CAPRIN1 CASD1 CCDC127 CCSAP CCT4 CD83 CD99L2 CEP15 CHP1 CIAPIN1 CISD1 CLASP2 CLCN4 CLTC CMSS1 CNRIP1 COPS3 COPS4 COPS7A COPS8 CUL1 CUL2 CYRIA DCTN2 DCTN5 DDX1 DENR DHCR24 DIRAS1 DLD DLG2 DLG3 DMAC1 DMXL2 DNAJA2 DNAJA4 DNAJC5 DOP1B DRG1 DTD1 DYNLL1 EAF1 ECHS1 EEF1E1 EEIG2 EHD3 EIF4A2 EIF4E2 EIF4E3 ELOVL4 EMC3 ENO2 EPB41L3 EPS15 ERC2 ERLEC1 EXTL2 FABP3 FAM162A FAM217B FAM241B FAR2 FAXC FBXO34 FEM1B FGF13 FJX1 FUNDC1 GABARAPL1 GABRA5 GALNT17 GDAP1 GFM1 GFM2 GGCT GHITM GLRX3 GLS GOLGA7B GOT1 GOT2 GPRASP1 HCCS HENMT1 HIGD1A HINT1 HIVEP2 HPRT1 HSPA8 HTT HUNK IDH3A IMMT IQSEC1 ITFG1 ITGB1BP1 JPT1 KAT14 KCNG3 KCNS2 KIAA0513 KIF3B KIFAP3 KLC1 KLHL12 KPNA2 LAMTOR3 LANCL1 LCMT1 LEPROTL1 LMBR1 LNPK LRPAP1 LRPPRC LRRC8B LYRM9 MAD2L1BP MAEA MANEAL MAP2K1 MAP7D2 MAPK1 MAPK9 MDH1 MDH2 METAP1 MKKS MLLT11 MRFAP1L2 MRPL44 MRPL47 MRPS17 MRPS23 MRPS33 MRPS35 MTERF1 MTOR MTX2 NAA20 NAP1L5 NAPB NCALD NDFIP1 NDRG3 NDUFA8 NDUFA9 NDUFAB1 NDUFAF4 NDUFB5 NDUFC2 NECAP1 NEK2 NELL2 NICN1 NKIRAS1 NPTX2 NRN1 NUDT2 NUDT21 NUDT9 OPA1 ORC5 OXCT1 PAFAH1B1 PAIP2 PAM PANK2 PARN PCMT1 PDHA1 PEBP1 PFKM PFN2 PGAM1 PGK1 PGRMC1 PHF24 PIGK PITHD1 PJA1 PKIA PNMA1 PNMA2 PNMA8A POP4 PPP1R14C PPP1R2 PPP2CA PPP3CB PPP3R1 PRICKLE2 PRPF19 PRSS3 PSMB7 PSMD1 PTPN3 PWP1 RAB11A RAB15 RAB1A RAB22A RAB9B RAD23B RAN RANBP6 RAP1GDS1 RARS1 RBM18 REEP1 REEP5 REPS2 RETREG1 RETREG2 RGS7 RIIAD1 RNF14 RNF8 RPRD1A RSPO2 RTL6 RTN1 RTN3 RUNDC1 SAE1 SARAF SBNO1 SCN2B SCOC SDHAF4 SDR16C5 SEH1L SELENOI SELENOT SERINC3 SH3GL2 SHOC2 SHROOM2 SKP1 SLC16A14 SLC25A11 SLC25A14 SLC25A4 SLC25A46 SLC27A4 SLC30A9 SLC9A6 SMIM13 SMS SMYD2 SMYD3 SNAP25 SNAP91 SNCA SNU13 SRPK2 SRPRB STAU2 SUB1 SYN2 TBC1D9 TDP2 TDRKH TIMM17A TLN2 TM2D2 TMED3 TMEM182 TMEM230 TMEM38A TMEM9 TOMM20 TPI1 TPRG1L TRAPPC6B TSPAN7 TTPAL TUNAR TUSC3 TWF2 TXNDC15 TXNDC9 TXNL4A UBB UBE2D2 UBE2F UBE2N UBE2T UBE2V2 UPRT UQCC1 UQCRFS1 UQCRH UROS VAPB VDAC1 VDAC2 VDAC3 VPS50 WDR7 WSB2 YARS2 YTHDF2 YWHAH YWHAZ ZDHHC23 ZNF365 ZNF706

Column: Table7.DOCX-0-Gene_symbol
Genes (52): ARNT BRAF CCL5 CDK2 CTNNB1 CYBA CYCS CYP1A1 CYP1B1 DDIT3 EGFR ENO1 EP300 FAS GOT1 H3C10 H3C7 HAT1 HNRNPK HRAS KDM4A LDHA MAPK1 MAPK8 MT3 MTOR MYC NTRK1 PARP1 PDPK1 PGAM1 PGK1 PPIA PRDX1 PRDX2 RB1 RELA RPL10 RPL14 RPL18 RPL23A RPL35 RPL4 RPS17 RPS19 RPS9 SIRT1 SMAD2 SNAI1 SNCA SOD2 VCAM1
